Paper: PMC12222588
Source: Rummagene, which extracts columns of genes from supplementary tables. Genes are given as human symbols even where the study used another organism, and not in the table's order.

Column: 12672_2025_Article_3115.nxml-Table_1-Gene
Genes (15): HMOX1, ATG7, SLC3A2, ACSL5, AIFM2, SLC39A14, F3, FTH1, ATG5, ACSL1, VDAC2, STEAP3, LPCAT3, PRNP, ACSL3
